Gene lists read by software from the paper's tables and supplementary files (Rummagene). Names were converted to human gene symbols, whatever the organism studied; row order is not kept.

Genes (12): ACTB COX16 CXCL8 CYP46A1 FFAR2 G6PC1 H6PD IL10 IL2 IL6 SLC2A2 SREBF1
Column: 13353_2024_Article_891.nxml-Table_2-Gene_symbol

Paper: PMC11761985
